Paper: PMC7747509
Source: Rummagene, which extracts columns of genes from supplementary tables. Genes are given as human symbols even where the study used another organism, and not in the table's order.

Column: biol-2020-0071.nxml--Target_gene
Caption: mRNAs, the potential mRNAs targeted by miR-31 were screened by the online tool TargetScan (**Table A2**)  The partial target mRNAs of miR-31 predicted by TargetScanKLF3CEP85UBN1AMOTL1EIF5SLC30A6RAB31NDRG3
Genes (8): AMOTL1 CEP85 EIF5 KLF3 NDRG3 RAB31 SLC30A6 UBN1
